Source: Rummagene, which extracts columns of genes from supplementary tables. Genes are given as human symbols even where the study used another organism, and not in the table's order.

Genes (252): ACTA1 ACTC1 ACTG2 ACTL8 ADAMTS9 ALDOC ALX1 ANKEF1 ANP32E APLP1 APOLD1 AQP1 ARHGAP26 ARRDC4 ARSL ATOSA ATP8B1 BARD1 BRCA1 C3orf70 CA5B CADM1 CALD1 CAND2 CAPG CARHSP1 CASP1 CASP14 CASP4 CBS CCN2 CCN4 CCNE2 CD109 CD200 CD36 CD68 CDCA2 CDCA7 CEP192 CFD CHST6 CKMT1B CNIH2 CNN1 CORO1A CPAMD8 CPT1A CRABP1 CRAT CSAD CSDE1 CT83 CTNNAL1 CTSB CYP39A1 CYP4Z1 DAAM1 DAGLA DEK DONSON DPH6 DSG1 DTL E2F7 EEIG2 EFNB2 ELOVL2 EOGT EPHB3 ERO1A ERP27 ESRRG FABP6 FABP7 FAM111B FAM184A FAR2 FARP1 FBLN2 FBLN7 FBN2 FBXL13 FGF9 FKBP5 FLNA FOXG1 FREM2 FRRS1 FRZB GAL3ST4 GALE GASK1A GATM GFRA2 GJC1 GMPR GNAL GNG4 GOLGA8A GOLGA8B GPC3 GPR183 GPSM2 GRINA H1-1 H1-5 H2AC15 H3C11 H4C11 H4C12 H4C13 H4C6 HAPLN3 HMGB2 HORMAD1 HRCT1 ID4 IL17RD IRX1 ITGA9 ITGB8 ITM2B ITPKB KCNK15 KCNK2 KCNMB1 KCNMB4 KDELR3 KIAA0825 KIR2DL2 KIRREL1 KLHDC8A KPNA5 KRCC1 LBR LIN9 LONP2 LPIN3 MAGED4 MAP2 MBOAT1 MCM3 MCUB MDFI MED10 MFAP5 MIA MICA MKNK2 MLLT11 MMS22L MOB3B MOG MOXD1 MROH6 MSANTD3-TMEFF1 MT1F MYH11 MYLK NAPRT NCMAP NCOA3 NCOA7 NDC80 NHERF1 NIPAL2 NOD2 NR2F2 NUP210 OLFML2A PDE1C PELI1 PER3 PGD PIM1 PKIB PLAAT4 PLCD1 PMAIP1 POLH PPM1D PRC1 PRTFDC1 PTEN RAB23 RAD51AP1 RALBP1 RAP2A RB1 RCAN1 RDH10 RFTN1 RND2 SCHIP1 SCUBE3 SEH1L SEMA4B SETMAR SGCB SHLD2 SLC27A6 SLC33A2 SLC43A1 SLC44A2 SLFN11 SMC1B SNORC SORL1 SOX10 SRGAP1 ST3GAL6 STEAP1B STK38L SYN2 SYNM TAGLN TBX18 TCEAL9 TCN2 TENT4B TEX15 TFDP1 TLCD4 TMC7 TMEM120B TMEM135 TMEM38B TMEM47 TMSB15A TNFSF13B TP53INP1 TRAPPC9 TRIM59 TRMT11 TSPAN2 TTYH1 TUBGCP3 TYMS UCHL1 UGT8 WIF1 WNK3 YPEL1 ZDHHC2 ZIC1 ZMYND8 ZNF185 ZNF347 ZNF367 ZNF382 ZNF415
Column: MOL2-17-2017-s009.docx-0-Gene_Symbol
Caption: the standard of care AC regimen in 39 PDX of TNBC (Fig. 1A, Figs **S1**)  Table S1. List of genes differentially expressed between PDXs treated by AC in the “response group (R)” as compared to “progressive disease (PD)” group  Click here for additional data file

Paper: PMC10552896
